Source: Rummagene, which extracts columns of genes from supplementary tables. Genes are given as human symbols even where the study used another organism, and not in the table's order.

Genes (9): ACE, ACE2, ADAM10, CASP1, CASP2, CASP3, CASP5, CASP6, CASP7
Column: v1.xml-Table_3-Unnamed_0

Paper: PMC6420151
